Gene lists read by software from the paper's tables and supplementary files (Rummagene). Names were converted to human gene symbols, whatever the organism studied; row order is not kept.

Genes (67): CCL26 PSMD8 CD79A TPT1 PSME3 PLAU NOX1 CACYBP PSMD2 PPP4C PTX3 DAXX CD79B PSMD3 DES OLR1 PSMD10 INPP5D SOD1 HFE VEGFA BIRC5 PSMD14 HSP90AB1 MIF MAPT IL10 S100A3 BECN1 PDIA3 MASP1 PPARG PPP3CA BCL10 PSMC1 CCL21 HSP90AA1 CCL22 MR1 PSME1 CCR4 ALB HSPA4 PPP3R1 PSMD11 SOCS3 CTSG PSMD7 PSMD5 LBP IL1A DEFB1 ISG20L2 PDF HTN3 ECD PPP3CB RFXAP HSPA5 CD40LG RBP4 PSMC2 CCR7 LOC102724971 IFNAR1 MAP2K1 ACO1
Column: Table2.XLSX-Sheet1-IRGs
Caption: Click here for additional data file

Genes (50): PAK4 CSF2RB IL2RG BID PGRMC2 ICOS CMA1 RETN MET SEMA3C AVPR2 CASP3 SEMA4B NCOR2 SBDS CD28 FGF12 NR0B1 IL10RB DKK1 TNFRSF17 ADM PDGFA GPI SEMA3A PDK1 CTLA4 TNFRSF4 AREG XCR1 STC2 NAMPT CHGB EGFR HBEGF ZAP70 LIF SEMA5A IL3RA NRG4 STC1 RARA CD3D PRKCA PLXNB3 GRB2 CDK4 TNFRSF11B ADIPOR2 IL20RA
Column: Table2.XLSX-Sheet1-IRGs_1
Caption: Click here for additional data file

Genes (7): MASP1 CTSG HBEGF CCL22 MAP2K1 PLAU LBP
Column: fgene-13-870133.nxml--IRGs
Caption: LBP expression * 0.417348 + PLAU expression * 0.1248 + MAP2K1 expression * 0.442468 (**Table 1**)  Multivariate cox regression analysis of characteristic IRGs among OSCC patients in the TCGA cohortMASP1HBEGFCCL22CTSGLBPPLAUMAP2K1

Paper: PMC9289552
